Paper: PMC11898371
Gene lists read by software from the paper's tables and supplementary files (Rummagene). Names were converted to human gene symbols, whatever the organism studied; row order is not kept.

Column: jtd-17-02-1122-supplementary.pdf-3-2
Genes (20): ARHGAP15, BTLA, CD2, CD247, CD3D, CD3E, CD3G, CD40LG, CD48, CXCR6, GIMAP7, ITK, NCR3, PYHIN1, SH2D1A, SIT1, SLAMF1, SLAMF6, THEMIS, TRAT1

Column: jtd-17-02-1122-supplementary.pdf-3-2_1
Genes (20): ANKRD18B, ASPNAT, B4GALNT4, CASKIN1, CSAG2, CSAG3, CTSV, IGF2BP1, MAGEA12, MAGEA3, MAGEA6, MAST1, NKAIN1, RASL10B, RCOR2, SAXO5, SMIM45, SP9, TERT, ZNF695
